Paper: PMC6814239
Gene lists read by software from the paper's tables and supplementary files (Rummagene). Names were converted to human gene symbols, whatever the organism studied; row order is not kept.

Column: pcbi.1007453.s004.xlsx-Main_Report-Gene_refGene; pcbi.1007453.s002.xlsx-SoftVsPanel-Unnamed_6
Caption: See **S1 File**  Example reports from TAPES sort option.Generated using the data from: Zhang, J., et al. Germline Mutations in Predisposition Genes in Pediatric Cancer. N Engl J Med 2015;373(24):2336–2346. Using the command: python tapes.py sort -i ./input.csv -o ./Report/ --tab --by_gene --by_sample --enrichr --disease "autosomal dominant" --kegg "Pathways in cancer". This file gives examples for the main report, the by-gene report, the by-sample report, the enrichr report, the disease report and the kegg report.(XLSX)  Click here for additional data file
Genes (79): CEBPA, TERT, CDC73, PHOX2B, DDB2, BRCA1, RB1, FANCE, STK11, PRKAR1A, PMS2, TP53, FANCC, RUNX1, RET, WRN, WT1, VHL, NOP10, PTCH1, FANCD2, FANCI, CBL, XPC, BLM, CDH1, MUTYH, ERCC4, SDHB, FANCL, BRIP1, SOS1, NHP2, BAP1, FANCG, MEN1, EPCAM, HRAS, GATA2, BRAF, SDHAF2, PALB2, RAF1, FANCM, CDK4, RECQL4, ERCC3, ERCC5, PTPN11, MAP2K2, FANCF, TSC1, MSH2, TSC2, BMPR1A, ERCC2, KRAS, MLH1, NRAS, APC, FANCA, NF2, NF1, SDHA, BRCA2, NBN, ATM, SMARCA4, XPA, SUFU, SMAD4, DICER1, ALK, FH, PTEN, PAX5, RAD51C, MSH6, SH2B3

Column: pcbi.1007453.s004.xlsx-By_gene_report-BRCA2
Genes (65): ERCC2, TP53, SH2B3, PMS2, XPA, MSH2, BRIP1, PRKAR1A, RET, FANCF, MLH1, ERCC5, ALK, VHL, SDHAF2, SOS1, NRAS, RB1, TSC2, NBN, ERCC4, FANCA, RUNX1, RAF1, APC, FANCD2, NF1, MSH6, CDK4, XPC, FANCE, PHOX2B, CBL, FANCC, PTCH1, NHP2, CDH1, PALB2, FH, PTPN11, NF2, SUFU, PTEN, SMAD4, WRN, SDHB, FANCI, RAD51C, FANCM, MEN1, BLM, RECQL4, ERCC3, BRCA1, FANCG, DDB2, WT1, MUTYH, NOP10, ATM, MAP2K2, KRAS, SDHA, FANCL, HRAS

Column: pcbi.1007453.s004.xlsx-By_gene_report-Unnamed_6
Genes (66): NHP2, TP53, ERCC3, PTPN11, APC, ERCC2, SMAD4, FANCG, WRN, MAP2K2, MLH1, KRAS, FANCD2, ERCC4, PRKAR1A, VHL, SOS1, MUTYH, XPC, NOP10, RAF1, NF2, ATM, PTEN, PALB2, BRCA1, RB1, RET, PMS2, FANCF, RECQL4, DDB2, SDHB, CDH1, FH, CBL, FANCM, MSH6, SDHA, RAD51C, RUNX1, ERCC5, FANCE, FANCA, WT1, ALK, MSH2, FANCC, SUFU, FANCI, BRIP1, BLM, BRCA2, PHOX2B, HRAS, TSC2, SDHAF2, MEN1, SH2B3, PTCH1, NF1, NRAS, XPA, NBN, FANCL, CDK4

Column: pcbi.1007453.s004.xlsx-By_sample_report-Unnamed_6
Genes (15): ATM, FANCI, ERCC3, MSH2, RB1, BRIP1, FANCA, SDHA, NF1, PMS2, BRCA2, WRN, TP53, ALK, FANCD2

Column: pcbi.1007453.s004.xlsx-Autosomal_Dominant_Report_-d-Gene_refGene
Genes (18): NF2, RB1, TSC1, TSC2, PTCH1, MSH2, SDHB, RET, MSH6, EPCAM, PTEN, MLH1, STK11, SMAD4, PMS2, SMARCA4, WT1, TERT

Column: pcbi.1007453.s004.xlsx-Pathways_in_Cancer_--kegg-Gene_refGene
Genes (29): KRAS, PTCH1, APC, MSH6, ALK, RAF1, BRAF, CBL, NRAS, TERT, DDB2, FH, BRCA2, PTEN, CDK4, SMAD4, RET, MSH2, RUNX1, SUFU, RB1, CEBPA, VHL, MLH1, MAP2K2, HRAS, TP53, CDH1, SOS1

Column: pcbi.1007453.s003.txt--HGNC_Gene_Symbol
Caption: pathogenicity and benignity, we used TAPES, InterVar and CharGer on a different dataset (see **S3 Table**)  Comparison of Prediction between different pathogenicity assessment software and the expert panel from ClinGen evidence repository variants.Comparison between TAPES ACMG and pathogenicity probability prediction, CharGer Prediction Score and InterVar AMCG Prediction.(TXT)  Click here for additional data file
Genes (25): KRAS, LRRC56, KLLN, KCNQ4, PTEN, GJB2, SHOC2, USH2A, SOS1, BRAF, MAP2K1, PAH, CDH23, MAP2K2, COCH, CDH1, HRAS, PTPN11, RAF1, MYO6, MYH7, SLC26A4, TECTA, RUNX1, MYO7A
